Source: Rummagene, which extracts columns of genes from supplementary tables. Genes are given as human symbols even where the study used another organism, and not in the table's order.

Genes (316): ABCG2 ADGRV1 AKAP9 ALDH1B1 ANLN ANTXR1 ARHGAP11A ARID2 ARMC12 ASF1B ASPHD2 ASPM ATAD2 ATAD5 AUNIP AURKA AURKB AZGP1 BIRC5 BLM BRIP1 BUB3 C18orf54 C19orf44 C19orf47 C1orf116 C4orf46 CCDC107 CCDC15 CCNA2 CCNB1 CCNB2 CCNE2 CD320 CDC20 CDC25A CDC25C CDC45 CDC6 CDC7 CDCA2 CDCA3 CDCA4 CDCA8 CDK1 CDK2 CDKN2C CDKN3 CENPE CENPF CENPI CENPK CENPL CENPM CENPN CENPO CENPP CENPU CENPW CEP128 CEP350 CEP55 CHAF1B CHEK2 CHRNA2 CHRNA5 CIP2A CISD3 CKAP2L CKS1B CLEC7A CLSPN COL5A2 COMTD1 CSE1L CYP4F11 DBF4 DCLRE1B DCPH1 DDIAS DDX39A DENND1B DEPDC1 DEPDC1B DHCR24 DIAPH3 DLGAP5 DNMT1 DSCC1 DSN1 DTL DTYMK DUT DYNC2I2 E2F1 E2F7 E2F8 EBP ECE2 ECT2 EMP2 ESCO2 EXO1 EZH2 FAM111B FANCA FANCD2 FANCG FANCI FBXO5 FEN1 FGF13 FIGNL1 GAL GAS2L3 GEMIN4 GINS1 GINS2 GINS4 GNMT GOLGB1 GORASP1 H1-4 H1-5 H2AC21 H2AX H2BC14 H2BC17 H2BC5 HASPIN HAUS1 HELLS HIRIP3 HJURP HMGB2 HMMR IMPA2 INSIG1 IQGAP3 KALRN KBTBD3 KCNMA1 KCNN2 KIF11 KIF14 KIF15 KIF20A KIF23 KIF24 KIFC1 KLHL24 KLK2 KLK3 KLK4 KNL1 KNSTRN KNTC1 KPNA2 LCTL LGALS4 LRR1 MAD2L1 MAN1A1 MAPK15 MAST4 MCM10 MCM3 MCM4 MCM5 MCM6 MCM7 MELK MEN1 MIPOL1 MIS18A MKI67 MMACHC MND1 MNS1 MORN3 MPV17L2 MRPL17 MYBBP1A MYBL2 MYCL MYLK MYO1B NCAPD2 NCAPD3 NCAPG NCAPH NDC1 NDC80 NEBL NEIL3 NEK2 NETO2 NKX3-1 NOL6 NR2C2AP NRM NT5DC2 NT5DC3 NTS NUF2 NUSAP1 NXT1 OIP5 ORC6 PARPBP PAXX PBK PCLAF PCNA PDSS1 PGBDF PKMYT1 PLA2G2A PLK1 PLK4 PMS2 PNP POC1A POLA1 POLA2 POLD3 POLE3 POLG POLQ PPIF PPIL6 PRC1 PRIM1 PRR11 PSMC3IP PSRC1 RAD18 RAD51 RAD51AP1 RAD54L RBM11 REEP4 RFC3 RFC4 RMI1 RMI2 RNASEH2A RPA2 RRM1 RRM2 RSPH1 RTKN2 RUMY3 RUMY4 SACK1D SAMD12 SGO2 SHCBP1 SI SKA1 SKA3 SKP2 SLC12A2 SLC12A6 SLC25A10 SLC45A2 SLC5A6 SMC2 SNAPC3 SPC24 SPC25 SPDYE8 SPHK1 SRM STIL SUSD2 TACC3 TAGLN2 TCF7L1 TEPSIN TICRR TIMM8A TK1 TLE1 TMEM109 TMEM38B TMEM97 TMPO TMPRSS2 TNFSF4 TOP2A TP53INP1 TPX2 TRIP13 TROAP TTBK2 TTLL7 TYMS UBE2C UBE2S UBE2T UBR7 UBXN2B UNG VAMP4 VGF VRK1 WDFY3 WDHD1 WDR76 YWHAH ZBTB34 ZNF367 ZNF792 ZNF93 ZWILCH
Column: EMMM-10-e8816-s002.xlsx-Sheet1-DATASET_EV1_Genes_significantly_p_0_05_1_5_fold-change_up-_or_down-regulated_v_comparator_details_in_sheet_2
Caption: and in the individual cell lines (Appendix Fig S2B). Gene lists are included in **Dataset EV1**  Dataset EV1  Click here for additional data file

Genes (264): ADGRV1 ADPRS AGPAT5 ANGPTL4 ANLN ARHGAP11A ASF1B ASPM ATAD2 AURKA AURKB AZGP1 BDH1 BIRC5 BLM BOP1 BRD2 BRIP1 BUB1 C18orf54 C4orf46 C5orf34 C6orf136 CCNA2 CCNB1 CCNB2 CDC20 CDC25A CDC45 CDC6 CDC7 CDCA2 CDCA3 CDCA4 CDCA8 CDK1 CDK2 CDKN3 CENPE CENPF CENPK CENPL CENPM CENPN CENPO CENPP CENPQ CENPU CENPW CEP126 CEP128 CEP55 CHAF1A CHEK2 CHTF18 CIP2A CKAP2L CKS1B CKS2 CLSPN CPAP CSE1L CSMD1 DCLRE1B DDIAS DEPDC1 DEPDC1B DIAPH3 DLGAP5 DNMT1 DSCC1 DTL DTYMK E2F1 E2F7 E2F8 ECE2 EIF4EBP1 ELOVL6 ELOVL7 EMP2 ERVMER34-1 ESCO2 EXO1 FAM111B FANCD2 FANCG FANCI FBXO5 FCSK FEN1 FIGLA FIGNL1 GAL GAS2L3 GCNT7 GEMIN4 GEN1 GGH GINS1 GINS2 GMNN GPR63 GPSM2 H1-5 H2AX H2BC14 HAUS1 HAUS8 HELLS HJURP HMGB2 HMMR HROB IGFBP3 IL1RN INPP4B INSIG1 IQGAP3 KCNMA1 KCNU1 KIF11 KIF14 KIF15 KIF20A KIF20B KIF22 KIF23 KIF24 KIF2C KIF4A KIFC1 KLHL25 KLK2 KLK3 KLK4 KNL1 KNSTRN KNTC1 KPNA2 LRP11 LRR1 MAD2L1 MARCHF3 MCM10 MCM2 MCM3 MCM4 MCM5 MCM6 MCM7 MELK MIS18A MKI67 MNT MST1 MTERF3 MUTYH MYO1B NCAPD2 NCAPD3 NCAPG NCAPG2 NCAPH NDC80 NEIL3 NEK2 NEMP1 NETO2 NKX3-1 NR2C2AP NRM NT5DC3 NTS NUF2 NUSAP1 OIP5 ORAI1 ORC6 PAK1IP1 PARPBP PAXX PBK PCLAF PCNA PDSS1 PHF19 PKMYT1 PLA2G7 PLK1 PLK4 PMAIP1 PNP POC1A POLA1 POLA2 POLD3 POLQ PRC1 PRIM1 PRR11 PSMC3IP PYCR3 RAD51 RAD51AP1 RAD54L REEP4 RFC3 RFC4 RMI2 RNASEH2A RPP30 RPUSD1 RRM1 RRM2 RUMY4 SACK1D SASS6 SEMA3F SGO1 SHCBP1 SI SKA1 SKA3 SMC2 SPC25 STAMBPL1 STIL TACC3 TBC1D2 TEX30 TGFB3 TICRR TIMM8A TLCD3A TMEM97 TMPO TMPRSS2 TOP2A TPX2 TRIP13 TROAP TTK TTR TUBG1 TYMS UBE2C UBE2S UBE2T UBR7 UNG VGF VRK1 WDHD1 WDR76 WRAP53 YWHAH ZBTB43 ZFR2 ZNF230 ZNF367 ZW10 ZWILCH ZWINT
Column: EMMM-10-e8816-s002.xlsx-Sheet1-Unnamed_1
Caption: and in the individual cell lines (Appendix Fig S2B). Gene lists are included in **Dataset EV1**  Dataset EV1  Click here for additional data file

Genes (1127): AADAT AAMDC ABCA1 ABCB7 ABCC4 ABHD16A ABL2 ACAA2 ACADL ACAP1 ACKR3 ACOT8 ACOX1 ACP2 ACP3 ACSL1 ACSL3 ACTN2 ACTR3B ACYP2 ADAM9 ADAMTS1 ADAMTS17 ADCK1 ADCY1 ADCY7 ADD3 ADH4 ADRA2A ADRB2 AEN AGO4 AGPAT5 AGR2 AHCTF1 AHCYL2 AIDA AK1 AK9 AKAP1 ALCAM ALDH1A1 ALDH2 ALDH5A1 AMBRA1 ANK3 ANKH ANKRD12 ANKRD13B ANKRD16 ANKRD20A1 ANKRD60 ANKS1B ANLN AP2A2 AP2M1 API5 APMAP APPL2 AQP11 ARFGEF1 ARHGAP28 ARHGAP29 ARHGAP30 ARHGAP32 ARHGAP36 ARHGEF7 ARID1B ARIH2 ARMCX6 ARRDC1 ARRDC2 ARRDC4 ARSD ASCC1 ASF1B ASPM ATAD2 ATAD2B ATAT1 ATG3 ATP2B1 ATP6V1H ATRN ATRX ATXN1L AURKB AUTS2 B9D1 BAD BARD1 BAZ2B BBS5 BCAS3 BID BIRC3 BMERB1 BMP2K BMP6 BMPR1B BRD2 BRD3OS BRF1 BROX BSND BTBD10 BTG3 BTNL2 BZW2 C11orf71 C14orf93 C15orf61 C19orf81 C1QTNF6 C1RL C1orf159 C1orf53 C2orf72 C2orf80 C9orf152 CACFD1 CACNB3 CALCOCO1 CAMK2N1 CAPN10 CARF CASQ1 CASZ1 CBFA2T2 CBLN2 CC2D2A CCDC14 CCDC144A CCDC191 CCDC28A CCDC28B CCDC59 CCDC66 CCDC80 CCDC83 CCDC87 CCL2 CCNF CD24 CD2BP2 CDC25A CDC45 CDC6 CDC7 CDCA7 CDH3 CDK5 CDK6 CDK8 CDKL5 CDKN1A CEACAM21 CENPF CENPK CENPN CENPO CENPU CEP290 CEP41 CEP55 CEP89 CFAP263 CFAP68 CFAP69 CFAP70 CFL2 CHAF1A CHCHD5 CHD7 CHEK1 CHIC1 CHML CHPF CHST1 CIRSR CKM CKS1B CLDN14 CLDN18 CLDN25 CLEC7A CLGN CLMN CLN8 CLUL1 CLYBL CMBL CNGB1 CNKSR1 CNKSR2 CNKSR3 COG1 COL26A1 COL6A1 COL7A1 COPG2 COX7A1 CPD CPE CPLANE1 CPNE3 CPT2 CRACD CREBRF CROT CRTC1 CRTC2 CRYL1 CSAD CSMD1 CSTA CTNS CTPS1 CTSA CUEDC1 CUEDC2 CUL7 CYB5D2 CYB5R5 CYBRD1 CYP11A1 CYP20A1 CYP4X1 DAZAP1 DCDC2B DCP1B DDAH2 DDB1 DDC DDIAS DDX21 DECR1 DEGS1 DEGS2 DENND1B DENND6B DEPDC1B DET1 DGKE DGKH DHRS1 DHRS13 DIAPH3 DIP2B DIP2C DIPK1B DLG4 DLGAP5 DMAC2L DMAP1 DMXL1 DNAAF9 DNAH2 DNAH5 DNAJC4 DNMT1 DOP1B DPP4 DPYSL2 DPYSL5 DRAM1 DSG2 DSTYK DTL DTNB DTX3L DUOXA1 DYNC2I1 DYNLL2 DZIP3 ECH1 ECHDC2 ECT2 EDRF1 EFCAB11 EFHC2 EFNA2 EGFR EIF2S1 ELL2 ELMO2 ELOVL2 ELOVL5 ELOVL7 ELSPBP1 EMC10 EMC2 EMP2 ENDOD1 ENPP5 ENTPD3 EPHA3 EPHX2 EPM2A ERBIN ERCC1 ERMARD ERO1A ETFB EVL EXO1 EXOC7 F2R F7 F8 FAM117B FAM120B FAM13A FAM174B FAM78A FAM89B FARP1 FBXL20 FBXO15 FBXO2 FBXO42 FEM1C FGF13 FGF5 FKBP10 FN1 FNIP1 FOLR2 FOXP1 FOXQ1 FREM1 FSD1L FUCA1 FUT8 FYRD1 FYTTD1 G0S2 GABRD GALNT1 GALNT11 GALNT3 GALNTL6 GALR2 GAREM2 GARNL3 GASK1B GATAD2A GBA1 GBP2 GCK GCLC GDAP1 GDF9 GGCX GGT7 GINS1 GLG1 GLS2 GLYATL3 GM2A GNB4 GNG13 GNG5 GNG7 GNPNAT1 GNPTG GOLIM4 GOLPH3L GOT2 GP5 GPAM GPCPD1 GPER1 GPR137C GPR153 GPR155 GPR6 GPR63 GPRASP3 GPRC5C GRAMD4 GRB10 GREB1L GRHL2 GRIN2C GRIN3A GRIPAP1 GRPEL1 GRPR GSK3B GSPT2 GSTA1 GSTP1 GSTZ1 GTF3C1 GUCY2D H1-4 H2BC17 H2BC18 H2BC21 HASPIN HAUS6 HBZ HCN4 HEATR6 HECTD2 HEMK1 HERC3 HES2 HEXA HEXIM1 HGSNAT HHEX HILPDA HJURP HK2 HLCS HMGCL HMGCS2 HOMER2 HOMEZ HOOK2 HOXA13 HOXC13 HOXD8 HPDL HRH3 HS3ST3B1 HS6ST3 HSD17B14 HSD17B6 HSD17B7 HSF2 HTRA1 ID1 IDH1 IDH3G IDI1 IDNK IER3 IFNGR2 IFT52 IFT70A IFT80 IFTAP IGF1 IGF1R ING4 INPPL1 INSIG2 INTU IP6K2 IPCEF1 IQGAP2 IRF2BP2 IRF6 IRX1 IRX3 ISG20L2 ITGA3 IVNS1ABP JAG1 JARID2 JUNB KAT6B KCNC2 KCNN2 KCNQ3 KCTD12 KCTD18 KDM4A KDM5A KIDINS220 KIF14 KIF17 KIF1A KIF20A KIF23 KIF24 KIF5B KIN KIZ KLC3 KLF10 KLF3 KLF4 KLF8 KLHL24 KLK2 KLK3 KMT2C KMT5A KNL1 KNTC1 KRABD2 KRCC1 KRI1 KRT19 KSR2 KTN1 LAMC1 LBR LCAT LCE2A LCN2 LCN6 LCORL LCP1 LDAH LDHA LEO1 LGMN LHX2 LIG4 LIMCH1 LLGL2 LMBRD2 LMF1 LMLN LMNB2 LMNTD2 LMO4 LNX2 LONRF2 LPAR3 LPCAT3 LPIN2 LRCH3 LRP10 LRRC24 LRRC34 LRRC42 LRRC49 LRRC56 LRRC61 LRRN1 LRRTM3 LSM6 LSS LUZP2 LYAR LZTR1 M6PR MAJIN MAK16 MALT1 MAML1 MAML3 MAN2A1 MANEA MAOA MAP1B MAP3K12 MAP3K20 MAP3K4 MAP4K3 MAPK11 MAPK1IP1L MAPK3 MAPK6 MAPK8IP2 MARCHF10 MARCHF2 MARF1 MAST1 MATCAP1 MBIP MBOAT2 MCM3 MCM4 MCMBP MCRIP1 MCTP1 MCTP2 MCU MDC1 MDK MED18 MEGF10 MEGF8 MELK MET METTL14 METTL18 METTL27 MFHAS1 MFSD11 MFSD2A MICA MID1 MIGA1 MINDY3 MIPEP MKI67 MLKL MMP16 MMUT MOGS MPHOSPH9 MRAS MRGPRD MRTFB MS4A15 MSRB2 MSRB3 MST1 MT3 MTHFD2 MYBL2 MYCBP2 MYCT1 MYL5 MYLK MYNN MYO15B MYO1B NAALADL1 NAGS NAP1L2 NAPEPLD NAT1 NBEA NCAPD3 NCAPG2 NCAPH NCEH1 NCKAP5L NDC1 NEK4 NEU1 NFKBIA NIPAL3 NIPSNAP3A NKX2-3 NKX3-1 NME3 NME5 NNMT NOP14 NOP16 NOSTRIN NOXO1 NPFFR2 NPW NR1H3 NR4A2 NRARP NRP1 NRTN NRXN2 NSD2 NUDT11 NUDT14 NUDT2 NUP155 NUP93 NUSAP1 NXNL1 NXPE1 NYAP1 OBSCN OGA OLFM2 OR14A16 OR51A2 OR51E1 OR51S1 ORC6 ORM1 OSR2 OTUD5 OTULINL PACS1 PAG1 PAGE4 PALLD PANX1 PARD3B PARP1 PARP11 PARP3 PATZ1 PAX1 PBLD PCBD2 PCIF1 PCOLCE PDCD11 PDK2 PDZK1IP1 PEPD PEX11G PEX13 PFAS PGAP1 PHC3 PHF2 PHF3 PHOSPHO1 PHYH PIGN PIGQ PIGZ PIK3R1 PIK3R2 PINK1 PIP4K2C PKNOX1 PLA2G1B PLAAT3 PLAC9 PLCB4 PLCG1 PLD1 PLEK PLEKHH1 PLOD2 PLXDC2 PMEPA1 PMP22 PMS2 PNKD PNPT1 POLA1 POLD4 POLI POLR3C POLR3G PON2 PORCN POTEC POU2AF3 PPCS PPIL2 PPM1J PPP2R3A PPP3CC PPTC7 PRAC1 PREPL PRIM1 PRKACA PRKCA PRKCD PRKD1 PRL PRM3 PROC PROKR2 PRPF40B PRPS1 PRRC2B PRSS57 PSAT1 PSG3 PTCD2 PTDSS1 PTGES PTGES3L-AARSD1 PTPN14 PTPN6 PUM3 PUS10 PYGM RAB19 RAB3B RABGGTA RAE1 RAG2 RALGPS1 RAMP1 RASGRF2 RASSF3 RBBP8 RBP5 RBP7 RCAN3 RCN3 REM2 REPS2 RETREG1 RETREG2 REXO2 RFC3 RGP1 RGS2 RGS9 RHPN1 RIC8B RILP RIMS1 RIT2 RMP64 RNASEH2A RNF141 RNF144B RNF145 RNF152 RNF32 RNF6 RNPC3 ROBO1 RORC RP9 RPRML RRAGC RRM2 RSF1 RTN1 RTN4R RUSF1 S100A11 S100P SAMD11 SASS6 SCAND3 SCD5 SCML2 SCN3B SCRN2 SCUBE1 SDC2 SDC3 SDC4 SEC14L3 SEC14L6 SECISBP2 SELENBP1 SEMA3C SENP7 SERPINC1 SESN1 SESN3 SFMBT1 SGIP1 SGO1 SH2B1 SHARPIN SHBG SHCBP1 SHROOM1 SHTN1 SI SIDT2 SIRT2 SIRT3 SIX3 SKA1 SKAP2 SKP2 SLBP SLC10A7 SLC12A2 SLC16A10 SLC16A13 SLC16A2 SLC16A6 SLC18B1 SLC19A1 SLC22A3 SLC23A3 SLC24A1 SLC25A35 SLC25A45 SLC25A47 SLC26A11 SLC29A1 SLC2A11 SLC30A4 SLC38A9 SLC39A10 SLC43A1 SLC44A1 SLC45A2 SLC45A3 SLC4A7 SLC5A4 SLC6A2 SLC7A1 SLC9A6 SLC9A7 SLITRK3 SLPI SMAGP SMC2 SMIM14 SMIM29 SNPH SNRK SNX11 SNX24 SNX33 SORD SORL1 SOS2 SOX9 SP4 SPA17 SPACA9 SPATA17 SPATA7 SPEF2 SPEG SPIN3 SPON1 SPTAN1 SPTLC3 SREBF2 SRRM3 SSH3 ST6GALNAC6 STARD3NL STARD4 STC1 STC2 STIL STK17B STK3 STK39 STRN STX19 STX2 STXBP1 STXBP3 SVIP SWI5 SYCE3 SYNE2 SYNGR3 SYNRG SYT4 SYTL2 TACC2 TAF6 TAGLN2 TAOK3 TAP2 TARS3 TBC1D30 TBCCD1 TBCD TCEAL9 TCF25 TCOF1 TCP11L2 TCTN1 TCTN2 TDRKH TENM1 TENT4A TET2 TEX29 TEX44 TFRC TGM3 THAP9 THBS1 TICRR TIFA TIMP2 TIRAP TJP2 TM4SF1 TM7SF2 TM9SF1 TMEM106B TMEM116 TMEM127 TMEM131 TMEM138 TMEM181 TMEM25 TMEM35A TMEM38B TMEM59L TMEM63B TMEM74B TMEM97 TMPO TMPRSS2 TMSB10 TNFRSF14 TNFRSF19 TNFSF10 TNNT1 TNR TNRC18 TNRC6A TOGARAM1 TOP2A TOP3A TOP6BL TOPBP1 TOX3 TPGS2 TPI1 TPRG1L TPTE TRAF3 TRAF3IP2 TRAF4 TRAPPC6B TREX2 TRIB1 TRIB3 TRIM11 TRIM14 TRPC4AP TRPM8 TRPS1 TSEN15 TSHZ2 TSKU TSPAN10 TSPAN15 TSPO TTBK2 TTC31 TTK TTLL1 TUBA1A TUBA3E TULP4 TUT4 TXNDC16 TXNIP TYMS U2AF1L4 UAP1 UBE2A UBE2T UBN1 UBR1 UBTF UCHL5 UEVLD UGT2A3 UGT2B17 UHRF2 UNC13C UNC93A UPP1 USP21 USP34 USP40 USP47 USP9Y UST VAMP7 VDR VEGFB VEZF1 VGLL4 VIM VPS13B VPS13C VPS28 VPS41 VSIG10L VTI1A WASHC3 WDFY2 WDHD1 WDR19 WDR43 WDR6 WFDC11 WNT5A WNT7B WT1 XPNPEP3 XRCC3 YAE1 YBX3 YIPF2 YRDC ZBTB10 ZBTB16 ZBTB20 ZBTB24 ZBTB3 ZBTB37 ZBTB43 ZC3H6 ZDHHC16 ZDHHC17 ZFHX4 ZFP36 ZFP64 ZFPL1 ZFTA ZFYVE9 ZGPAT ZIC2 ZIC5 ZMAT1 ZNF117 ZNF184 ZNF214 ZNF236 ZNF257 ZNF277 ZNF280D ZNF287 ZNF304 ZNF318 ZNF365 ZNF462 ZNF467 ZNF497 ZNF500 ZNF512 ZNF518B ZNF618 ZNF646 ZNF648 ZNF76 ZNF771 ZNF775 ZNF84 ZNF850 ZNHIT2 ZRANB3 ZSWIM6 ZWILCH ZXDB ZYG11A
Column: EMMM-10-e8816-s002.xlsx-Sheet1-Unnamed_3
Caption: and in the individual cell lines (Appendix Fig S2B). Gene lists are included in **Dataset EV1**  Dataset EV1  Click here for additional data file

Paper: PMC6284389
